Paper: PMC5364712
Gene lists read by software from the paper's tables and supplementary files (Rummagene). Names were converted to human gene symbols, whatever the organism studied; row order is not kept.

Column: 12958_2017_Article_237.nxml--Gene_symbol
Caption: All up- and down-regulated known genes in the whole uterus are shown in Table **10**  Up- and down-regulated known genes in whole uterus of RB cows as compared with non-RB cowsPRSS2GSTA3PIPOXCNGA1IGG1CVl1aIgCgammaDAPL1PI3C5ELF5CCDC113NTSTNNC1KLHL24ZNRD1SDCCAG8CD36SPOPLH4ZNF322AGCGK5CHGAKRT35THBS4CPXM2PRF1CDH1FUT5IFIH1MOCS3DPP4CSNK1DTBC1D10CC11H2orf49VpreBMIC1CLDN3CLASRPADAP1SSLP1STACPLEKHA5GRPSLC39A2
Genes (38): CHGA, CLASRP, CFAP263, PIPOX, CSNK1D, FUT5, ADAP1, DAPL1, SDCCAG8, GC, CPXM2, TBC1D10C, PRF1, PI3, ZNF322, POLR1H, SPOPL, CDH1, THBS4, GRP, NTS, CNGA1, TNNC1, ELF5, SLC39A2, DPP4, PRSS2, KLHL24, CD36, GK5, MOCS3, KRT35, PLEKHA5, IFIH1, CLDN3, GSTA3, C5, STAC

Column: 12958_2017_237_MOESM1_ESM.xlsx-Supplementary_table_S1-Unnamed_2
Genes (263): SNX5, NTPCR, MFAP4, SCARB2, CD4, SDC1, SLC22A17, ASPH, SMAGP, PPIP5K1, UBTF, WDR89, PAK4, SCN5A, KLHDC4, SHPK, AP1G2, MCEE, MICAL1, CPXM2, TMEM129, GPHN, TWSG1, PIGC, G6PD, KAT2B, CSTB, STK33, HOMER2, BASP1, VPS26C, C1GALT1C1, VTI1B, SNAP23, PLEKHA5, ZNHIT1, LTBR, NDST2, DENR, NME3, LPCAT4, MUS81, PKP1, KRT35, CMTM3, TMEM43, FDFT1, MAP2K6, STAC, TERF2IP, CIAO2A, CALHM2, EME1, GSTA3, COL1A2, HAS3, GEMIN8, PSMA4, GRP, XBP1, SLC5A3, BHLHE40, PFN3, EPN1, SCARB1, PCDHA13, GRN, ACTRT3, PIGP, ACACB, PRR13, YBX1, STXBP5, WDR1, RNF115, KLHL18, PDHX, BMPR2, SLC38A7, FAM161B, CD300LG, HDDC2, ATP6V1G1, PAQR6, OCIAD1, DMGDH, CPA5, FATE1, IFT25, ATRX, NEIL1, UPK2, KIF1C, ELMOD2, CEACAM8, UXT, NCF1, ECD, SLC25A3, ADIPOR1, OMD, TMEM222, FURIN, IL10, PGK1, SGSM3, PCDH1, LMAN2L, KCMF1, NDRG2, SPR, PRCC, HYAL1, GAST, CYLD, RABGGTA, HTR1D, FBLN5, SKA1, SPDYC, RILPL1, NTAQ1, OPA1, CFAP36, PLA2G2A, SRSF5, ATP6V0A4, TEAD3, TMX4, AUP1, IGBP1, BRPF3, MT3, POLD1, GMPS, KLHL24, MRPL15, AHCY, PRKCZ, GPRC5B, EPB41L5, SPMIP8, OAZ1, DMRT1, POP5, WARS2, CCDC25, SH3RF1, GADD45A, FCAR, IAH1, PCBP1, COBLL1, ALKBH4, CYP17A1, SNX1, DIAPH1, DHFR, PSMB3, RNF34, PHPT1, KRT14, PTPA, SLC4A4, SERPINB8, PNPLA2, MFAP3, MPND, DBNL, EMC2, HLA-DMA, QPRT, SH2D3A, CLIC1, PTCD2, RAB8B, RDH14, NOL7, ZFY, TACR2, MTIF2, CALR, PLP2, YJU2B, RRP15, THAP3, PTPRCAP, AP1S1, DHDH, KCNMB4, TADA2A, RPN1, NUDT16, SPRYD4, FLT3LG, SQLE, TCF4, KIAA1549, ZNF211, UPK1A, ATP6AP2, SUCLG1, SELENON, AQP5, FEZ1, MTA1, PLPP1, WARS1, SLC38A12, PDIA6, ALYREF, SERF2, TMEM79, AANAT, UQCRC2, FGF9, STXBP1, EPB41L1, SPRY2, KDR, ERCC2, IFITM1, RIT1, SLC25A19, SPOPL, AMZ2, ASPN, IP6K3, PPP1R7, SACK1D, MEF2A, XIAP, STK38, TMED9, NEIL2, TKT, PRDX2, AQP2, APH1A, SELL, TTC21B, HTR1A, MED21, PRELID1, ARHGEF12, NUCB1, CD200, CCL4, ASMT, BAZ2B, VTN, GDF7, CD9, NCKAP5L, SERPINB6, TNRC6A, TMUB1, SMAP2, AVPR2, ESPL1, NR1I3, SPICE1, DIO2

Column: 12958_2017_237_MOESM1_ESM.xlsx-Supplementary_table_S2-Unnamed_2
Genes (220): RBM7, NAT10, MED27, CAPNS1, ERI3, PPP1CB, DKKL1, FCHSD2, CD53, CYBA, EIF1AD, ATP1B1, MCOLN1, GAPDH, MITF, MTMR6, ZMAT3, KCNMB4, MAGI1, GUCY1B1, ECHDC1, TMEM144, ITGB2, MTFP1, TMEM59, SERPINB6, ABHD3, GRB14, TRAP1, CYRIB, KCNK17, RBCK1, ACCS, SH3GL1, RPL15, ACY1, THBS4, MECR, EDN1, DCP1B, ZNF691, CPXM2, NEDD9, HGS, RABGEF1, BRMS1, HSPA13, BMS1, IGF2R, SH2D3A, TNKS2, TPD52L2, AUP1, STRA6, MED21, TMC4, MAN2B1, HSPB8, PPM1B, FOXA2, STK38, MFAP2, UBA52, FADD, ENPP4, AP1M1, UFM1, SPNS1, RAB3IL1, ASGR2, GUK1, ENTPD6, GALK1, ESPL1, KDELR1, HCFC1R1, STEEP1, GMNN, CLTA, CYB561A3, CDCA3, NCLN, SLC39A2, CTSD, PLK3, UQCRH, SHISA5, GATM, PML, RPAP1, RRP1, CPEB2, IRAK1, RMDN3, MAP6D1, ELOVL1, CLDN7, RTN4, HNMT, GK5, CYBB, STAT6, TAPBP, SMPD1, RASSF8, CEND1, METTL1, GRWD1, DGKZ, HSPB6, RNFT1, DYNLT1, CRYL1, CD276, MRPS27, PROZ, CYP21A2, ZNF507, SLC44A1, CEACAM8, STT3A, PTPRU, CHURC1, DBT, AMDHD1, TH, LRRC2, EXT2, MPC1, DHX58, POLR1H, PIGY, RPS18, PLK1, COBLL1, HSDL2, F7, CLDN1, GORAB, SACK1D, RBM38, SLC35A3, CTNS, KLHL40, UQCRC1, CHRNB1, CHUK, TBCB, HPGD, UNC45A, CLDN4, IQGAP2, TARBP2, RRAS, CYBRD1, GHR, PDK2, PLAC8, CFI, FMO2, GBA1, CSRP2, FXR1, BAP1, ATP5F1D, CDK8, CNPY2, GFRA1, AGPAT1, CORO1B, RPLP0, MRPS24, TYRO3, CYC1, TSPYL1, AKR1C4, NCDN, BPIFB1, FOXH1, MMP2, SFT2D1, KLHL24, C5, CA2, PHKG2, HOXA11, VAC14, FBXL4, DHDH, ASGR1, CDC42EP1, FAM3C, AARS2, BRI3, ITPR2, ATP2C1, CBR3, DPH1, CSTB, FOXA3, PCOLCE2, NNT, ZNF154, DPP7, VMA22, PRKAR2B, NOL6, ACACA, RABGGTA, TTLL12, ANXA4, CPNE1, HMOX1, VTN, WDR46, LGTN, MVK, QRSL1, RBM17, CCL8

Column: 12958_2017_237_MOESM1_ESM.xlsx-Supplementary_table_S3-Unnamed_2
Genes (266): ROBO4, CDC42EP4, FCER2, ARHGEF3, TM4SF18, CNOT2, MAGI1, EDN1, CDC7, NRXN1, GAMT, VPS28, NCEH1, LRP12, RTL8C, MAPKAPK3, CENPV, SLC39A2, PLEKHA5, ID1, HSPG2, CNPY3, PNPLA6, SNTB2, MPND, CD14, POLR1D, TNNC1, RSU1, ADGRL3, GSTA3, SOBP, TMCC2, PKP1, CSTF1, LEPROTL1, ETFB, SLC5A11, ERG, PDHX, TRAFD1, CYP39A1, PCOLCE, YLPM1, U2AF1, CHMP5, VAV1, KCNJ12, ACYP1, FCHSD2, POLD1, CTSV, SLC25A14, TACC1, SERPINE2, ABAT, ZNF454, HYAL2, MAGEF1, OAZ2, SOS2, CCL14, ARFIP2, METTL15, YWHAH, WARS2, ADAMTS5, KCNMB4, TNFRSF25, ISG20L2, TMED3, EPHX1, VTI1B, SPSB3, ARNT, UBL7, FH, TNFSF13, CAV1, HNRNPUL1, SRXN1, SELENOP, PSMD1, PML, PAK4, ACTRT3, SH2D3A, ZSCAN21, NTS, ZC3H10, AGO3, SMIM7, KLHL24, HOMER2, INTS10, WWOX, FIZ1, EFR3A, PWWP2B, PMEPA1, MRPL53, CBX1, CTSS, ACAN, NUDT16, UBE2I, IDH3G, GIGYF2, SMN1, ADAM9, DDIT4, SERPINB8, CSNK1G3, PDIA3, VTN, RMDN3, CFB, CRYL1, MTMR3, BAZ2B, GNB1, HOXA2, TRPM3, MYH7, GGCX, USP11, MEMO1, CRELD1, RNF115, ZNF211, CAPN7, MCM8, CHN1, SLC30A2, DDX5, LPCAT4, IFT81, HDAC10, SQLE, INTS5, TXNIP, CEP83, VPS4B, ELF5, GADD45A, MRM2, DENND2A, SLC25A3, RHOC, TBC1D19, GHR, STAC, TENT4B, FABP5, TBX19, GJC1, ZNF181, ETS2, TET2, ATG4A, ANTKMT, GATD3, SMOC1, SNX18, CFI, APOD, ABCC8, PIPOX, MTIF2, SDR42E1, ARF4, SLC38A2, SPICE1, DAAM1, VBP1, EMC2, BAMBI, DNAJC17, BMPR2, TRAPPC13, KDELR1, MDM2, SCARF2, ASPH, GORAB, MRPS30, XAB2, UGCG, ZCWPW2, RNASE1, MED10, SIRAL2, ILKAP, CHRNE, GPSM1, UQCRC2, GPR180, CD53, EIF2S1, ACVR2B, TMTC3, PSEN1, CMTM3, GEMIN4, FMR1, SERPINH1, CUEDC2, THAP3, ARL15, SCRN3, TRRAP, ATP2B1, TACR2, TAF6, VAMP4, ST3GAL5, TMCO6, GCNT1, SERTAD1, USP5, PRKACA, TIMP3, LHB, CPT2, ALKBH4, F2, MAP7D1, VLDLR, GPHN, PRKACB, HEY1, SULT1A1, AHCY, PAICS, CSRP2, PRPF6, BGLAP, SH3BGRL2, ATP6V1A, NLN, GGT5, USPL1, BCL2L11, CFLAR, CEBPZ, UPK1A, ADORA2A, SLC39A1, MIER2, AGAP3, NCOA1, GRN, SPRY2, ARHGEF12, PRCC, ATMIN, FARS2, SDC1, KRT81, SPOPL, FDFT1, CYRIB, AMZ2, MAPRE3, RPS6KB1, AIFM2

Column: 12958_2017_237_MOESM1_ESM.xlsx-Supplementary_table_S4-Unnamed_2
Genes (161): OPTN, CYBRD1, IFIH1, BNIPL, GOLPH3, MARCHF3, KLHL24, SYNRG, TUFT1, SLC25A33, EI24, TOM1, CKS1B, DGKZ, HDAC10, GCAT, IGF2R, EIF3F, FAR1, PIPOX, CD59, GBGT1, DZANK1, RPUSD3, ADCY7, PLEKHJ1, TMCO2, NAT14, PIM2, KANK1, BCAS3, MED21, VLDLR, PAOX, CLEC3B, FKRP, TOR3A, SKI, LY6D, MRPL58, CTTN, KCNA2, TRAP1, MCM5, STIP1, ZBTB4, MTIF2, UNC45A, NUDCD1, BLMH, ARL6IP1, RMDN3, APLF, SNRPB, FOLR2, LRRC8D, SH3BGRL2, IL10RB, CFD, GSTM1, PHF6, GSS, TM4SF1, PSMD10, APOA2, ENPP6, EIF2B4, LSP1, CFTR, AK2, SPNS1, AIFM2, BHLHE41, EZH2, PDCD7, SLC43A2, CLPTM1, CBS, RNF25, ACTRT3, WBP2, BET1L, TADA2A, LEPROTL1, SLC25A21, MMACHC, SCD, GSTA3, SULT1A1, WDR70, ARID2, MIF, MAPK13, STAMBP, MEF2A, GALM, PCBP3, NINJ1, PSKH1, USP14, KLK10, ARHGAP1, DDAH2, GFRA1, NDP, SMN1, KEAP1, MRPL30, GNB1, EIF2AK2, UBE2D4, SLC30A3, GK5, IFI30, ZNF691, TTI1, CTSZ, PLAT, ZSCAN16, UBE2I, PAQR6, STUB1, RPL26, RNASE1, PTGFRN, ZFPL1, MAF1, METTL1, TTLL12, ACOT7, ANAPC11, COPB1, NAA38, SEC31B, CNGA1, PANK3, COQ10A, SPATA6, PRKAR2B, TSEN2, EFR3A, NAGA, CABYR, USP8, MRM2, SLC10A3, ATP2A1, STK3, SLC39A5, WARS1, POLR1H, MFN2, RCAN3, CHORDC1, SLC25A17, ZWILCH, CCL4, SLC2A1, SERTAD1, CTNS, LTF
